Source: Rummagene, which extracts columns of genes from supplementary tables. Genes are given as human symbols even where the study used another organism, and not in the table's order.

Genes (13): FGF3 ANK3 GJA1 FGF13 FGF14 PKP2 FGF12 ANK2 FGF11 DMD FGF5 TCAP FGF6
Column: fphar-03-00124.nxml--Gene
Caption: can also be modulated by the differential expression of channel “partners” or ChiPs (Table **3**)  VGSC protein partnersCav3CALM 2CAMK 2AGJA1TCAPPKP2ANK2ANK3FGF3FGF5FGF6FGF11FGF12FGF13FGF14Nedd4 HumanSNTG 1DMDSCN1B-SCN4B

Paper: PMC3394224
